Paper: PMC11918443
Gene lists read by software from the paper's tables and supplementary files (Rummagene). Names were converted to human gene symbols, whatever the organism studied; row order is not kept.

Column: pone.0313733.s003.xlsx-S3a_Table-Unnamed_1
Genes (284): TPD52L1 SERF1B DVL3 ZNF143 GOLGA6L10 MDM2 ZNF726 DNAJC4 LDLRAD2 SIGLEC1 TLE1 SALL2 ETV7 DDIT4 KLK10 AHR IQCK MAP4K1 DBT FMO4 HOXB2 EXOSC3 POLR1G LAMB4 G2E3 ZNF500 PCDHGA12 ZNF205 FOLR3 MORN3 IRF4 GPBAR1 GSX2 MTHFS FSD1L SEPTIN12 OTOS TMEM17 SUN3 DNAJC21 HNRNPA3 ZNF772 CEP41 DDX60 ADGRV1 TM6SF2 TMT1B DHX38 HERC5 ENHO FMO2 SLC13A5 HDDC2 PRR22 DMRTA1 TAC3 KCNMB3 CIART SYTL4 ZNF787 DOK7 CTAG2 CCDC126 NTN3 DACT1 C4orf36 TMEM132C VAX2 CCDC183 CYP1A1 GPT2 KDM7A CNOT6L VASH2 RIMBP3C KNTC1 EXOC7 DNAJB13 PLEKHG4 MUL1 NOTUM GPR39 TNFRSF4 RIPOR3 NKX2-1 PCDHB8 CLEC12A HNRNPA1L3 CC2D2A SAMD9 DDC BTN3A3 ZNF282 CENPP USP18 COMMD1 FOXJ1 TXNRD2 SYNDIG1L GOSR1 ZNF74 WLS AK1 HELLS KRTAP5-7 STX10 KCNE1 RESP18 ZNF444 AGPAT2 NLRP2B MAD1L1 KLC3 RWDD4 BTN3A1 ACY1 CYP2B6 PIH1D2 LAMP3 WNT2 ZNF362 SLC26A7 COMMD5 SRSF1 CCDC97 BOLA2 CCDC81 ENKD1 XRCC1 MKI67 STOX1 LILRA5 GMPR OTOL1 ARHGEF16 DBF4 CIMAP3 EVC2 ARHGEF4 TARDBP GAR1 SCGN C1orf50 RHBDD3 C8G SF3B2 IFI35 PAPOLG EIF1AX DNAJC25-GNG10 CBS COXFA4L2 PDPK1 FAM184A SLC25A10 TMEM80 SPAG1 CFP PCDHB6 NFKBIB RC3H1 H3C11 CBX8 CUL4A GPR108 CMPK2 CPTP SMIM11 BANK1 BRIP1 ZFP2 ALKBH1 YTHDF3 RASA4 VSIG1 PARP10 CCT6B SULT2B1 POLR3H DCT GCNT4 TMC4 SEMA3G ATP6V1B1 FANCI DSP MTTP TMEM87B CR1L PARP14 B4GALT3 DENND4A SH2D4A MUC20 QNG1 HLA-A SPHK2 ANKRD31 RSAD2 CXXC5 TNNC1 PMFBP1 IFIT2 NBPF10 SIK1 SHFL CEP131 PIERCE1 ZNF526 PANK3 WDR55 RHCG CYP19A1 TMED1 ARHGAP42 GBP4 CLEC4A OR51B4 F11 LRRC74B ZKSCAN5 P2RY11 HOOK3 CIB2 C8orf33 BMP5 TMIE SLC25A18 MX1 RASSF7 RBM44 ZCCHC9 ZNF777 MARCHF7 RBM23 RENBP SETD1B ARL5B POP1 BGLAP PHYHD1 ACSM1 IQCJ-SCHIP1 SDCBP2 BCAR3 TMEM117 CHRNA10 DLEC1 GREB1 INHBA DMC1 FBXO43 TMPRSS3 FAM153A ING2 CPSF4 ASGR1 PKP3 POC1A PLEKHA3 ACAA2 GLI3 TSNAXIP1 HAPSTR2 BST2 PRSS27 BCL2L2-PABPN1 SLC9C2 TPGS1 MIGA2 FANCG MUC1 AR PPOX C1orf94 FCRLB TMEM253 IGFALS MBTPS1 ABHD1 TPH1 ITGAE ASL SKOR1

Column: pone.0313733.s003.xlsx-S3b_Table-Unnamed_1
Genes (227): ZNF282 MARCHF7 ZCCHC9 COMMD1 TMEM117 TPH1 LILRA5 AFG1L CLEC4A RIPOR3 SNAPC3 GXYLT1 VAX2 SPHK2 DNAJC4 MFAP2 NOTUM CCNT1 EXOG HELLS BST2 TMEM87B CDC50B TNNC1 MUL1 ZIC4 ING2 ITGAE EVC2 B4GALT3 SCGN ETV7 ZIC1 PAPOLG PANK3 RNF17 BMP5 ARHGEF16 POP1 PDPK1 DEPDC1B CCDC97 FBXO43 LDLRAD2 BANK1 SULT2B1 POLR3H CENPP BOLA2 IQCJ-SCHIP1 NUMB CD40 MAD1L1 OTOS TPD52L1 ZNF143 P2RY11 ZNF362 TMT1B GPR39 WDR55 TAC3 CELF6 BTN3A3 NCOA6 SERF1B RESP18 RASSF7 ENHO EIF1AX FANCG DNAJC25-GNG10 HOOK3 NBPF10 DSP TMPRSS3 HNRNPA1L3 SLC26A7 DBT RPL9 MBTPS1 BCAR3 PCDHGA12 MORN3 COMMD5 DACT1 NFKBIB SKOR1 SIK1 CNOT6L MDM2 RRN3 GRPR VASH2 KCNMB3 CA12 CCDC126 SF3B2 MUC1 HNRNPA3 SLC30A4 ARL5B TTYH3 ATP6V1B1 SDCBP2 TM6SF2 RAB38 RWDD4 FMO2 CXXC5 DVL3 AR MX1 SRSF1 KLK10 KNTC1 RHBDD3 GREB1 DCT GMDS CARNMT1 TRIP11 RSAD2 CHRNA5 CALCRL RASA4 PARP10 DMC1 CCT6B SLC9C2 CCL2 ZNF772 DENND4A CIB2 RIMBP3C HOXB2 YTHDF3 CEP41 GPR108 DNAJB13 ZNF320 GPBAR1 CYP19A1 SHFL SPAG1 TAF1D SEMA3G DDX60 FOXJ1 SAMD9 XRCC1 ZNF526 USP18 GCNT4 AKR1E2 KCNE1 IRF4 DMRTA1 GAL AHR C8G TMC4 SMIM11 ENKD1 ASGR1 VSIG1 PLEKHA3 CUL4A CIART POLR1G FAM153A RHCG FANCI HAPSTR2 CTAG2 FNIP2 TARDBP ZNF706 ZFP2 KLC3 BCL2L2-PABPN1 DNAJC21 MTTP OR51B4 TNFRSF4 WLS MKI67 PMFBP1 ARPP19 COXFA4L2 CC2D2A CPSF4 WNT2 CFP C1orf94 CCDC183 MAPK15 PLEKHG4 TMED1 PPOX INHBA NKX2-1 KDM7A ZNF709 G2E3 SALL2 PHYHD1 CYP1A1 RPS10-NUDT3 DBF4 DLEC1 CES5A ACY1 ZNF205 LAMP3 MIGA2 PCDHB8 ZNF575 SLC25A10 CLEC12A SLC25A18 PIERCE1 CR1L ZKSCAN5 GPT2 ARHGEF4 FSD1L

Column: pone.0313733.s003.xlsx-S3c_Table-Unnamed_1
Genes (492): DLEC1 KCNE1 IGFALS ELOVL3 ING2 TM6SF2 CKMT2 MRPS28 PSMD5 ZNF790 ACP6 GOLGA1 TCHH SKA3 ZKSCAN5 DCLRE1C RASSF7 AKR1C1 CYREN C8G TRIM7 EIF5AL1 GMPR CBX8 TMIGD2 WNT2 PEX2 GSX2 FOLR3 LILRA5 NOTUM ZNF556 ACAA2 LDLRAD2 TM4SF1 SKOR1 TXNRD2 CGNL1 CIB2 CDKL4 SAP25 CMYA5 PARP14 UNC93B1 SAA2 NUSAP1 OR51B4 BEND3 ACY1 H3C13 BUB1B PHEX TMEM44 POLR2J KRTAP5-7 AKR7L WLS TTI1 P2RY11 TMEM184C ITPRID1 NTN3 BTLA HSD11B2 SLC9C2 AMD1 ASCL2 PM20D1 ADGRA3 SUN3 SNX15 PHYHD1 DVL3 C5 TMEM216 ISM2 STXBP2 IQCJ-SCHIP1 KIF7 SHCBP1 GRK1 KHK HELB CLEC18A PCARE FBXO43 SSC4D CCNB2 GNA11 ZGLP1 UTS2B CCDC126 ACADS AURKC LOXL2 DMC1 PLPP5 PSMG1 BFSP2 TLE6 AFF1 ZNF787 TRIM73 GXYLT1 FLT3LG GAR1 CNNM4 PDPK1 AATF CCT6B CD79B PIH1D2 TRAF6 FCMR ARHGEF26 SLC38A8 SULT2B1 PDE8B TMEM191C EPHB2 GAL NUTM2B SLC25A18 CCND3 DNALI1 SIGLEC16 PAM16 TPGS1 ZFP41 PRR22 TMIE SLC7A3 ZCCHC10 PCDHB12 SLC25A2 SAMD15 GREB1 TNNC1 FETUB MARCHF7 ERI2 GLI3 ECRG4 H2AC13 MS4A4E WDR49 TPD52L1 CDC20 SCARA3 CLEC4A CFAP97D2 RHBDD3 SIX1 TMEM221 DACT1 ATP6V1B1 CDC25A HAPSTR2 DHX38 RAG1 MPO PCK2 ZNF530 SMPD4 GTF2IRD1 JMJD4 DERL2 RHCG PCDHB8 BOLA2 LAMP3 SCT ZNF706 CC2D2A RBCK1 GRK4 RAD9B GNRH1 ZDHHC2 IL7R PSMB8 SLC26A2 BOLA2B ARHGAP9 AKR7A2 SRGAP2 WDR55 EYA2 SYTL1 RIBC2 GRPR ZSCAN5B ODAD2 TTC23 NEK2 RAD51AP1 CLCNKA RESP18 OR13C4 VAT1 PCDHB6 FKBP1C OTOL1 KIF4A B3GALT5 HOXB2 NAIF1 FCRLB ACACB GASK1B FGD4 TMT1B IL20RB RAB3IP B9D2 ZNF687 KLK10 PIERCE1 POC1A PIGS LRRC46 NDST4 DNAJC25-GNG10 OR13C3 CCL27 FBXL12 TARDBP ZMYM4 S1PR4 CNTFR CIART SPATA45 TFPI2 ACTL6A SOX9 NPFFR1 C11orf52 ASL ITGAE FXYD1 SLC16A14 OTOS TMED1 CRYZ GSTZ1 MYLK3 KLHL41 MEIG1 MTMR3 TMEM132C STAP2 HAUS6 NCOA2 SGCD PKP3 URGCP-MRPS24 SNRPA COL25A1 PF4 SEMA3G EXD1 TLE1 RAB38 ACSS3 CAMKMT ATP6V0A2 TMCO4 VAX2 TMEM231 STOX1 GPBAR1 ZNF772 TGIF1 GPR75 PGM2 VPS72 PCDHB4 UBE2L6 ARHGEF16 SASH1 MATN1 CHRNA10 TMPRSS3 USP39 CDADC1 ALDOC ADAMTS2 MUC20 AR GDF5 MUL1 DDC SIRT1 SMIM11 GYG1 DDX60L PAX6 ZNF470-DT CFP ZNF696 H3C11 NUDT17 HOOK3 ETV4 ADPRHL1 ENHO NFKBIB EGFR PIDD1 PEX10 LRRC9 PARP10 SUGCT GPT2 RP1 FOXD4L1 FAM185A CYP19A1 DOK7 IRAK1 RPL9 LRRC8A PRSS27 VSIG1 NBPF10 STX10 RETSAT METTL9 COMMD1 SLC35G2 CES5A RSAD2 UNG RGN HDDC2 SIGLEC14 DCAKD PIEZO1 ACOT9 CACFD1 RIMBP3C TMEM120A SAMD9 TAS2R9 BST1 ENKD1 EPSTI1 CNPPD1 SHFL ZNF414 RNF25 GABRR2 DNAJB13 C8orf58 CGRRF1 IQCK EMX2 IFIT3 RHCE TAC3 THAP8 TMEM17 GCNT4 ETV7 ANXA2R IDNK FAM184A CTAG2 VSIG10 CD86 COMMD5 ZNF205 CHEK1 CLU OR4F21 NBPF26 KIFC1 DCLRE1B MTHFS C8orf33 EVC2 ALDH3B1 LCN9 KCNMB3 U2AF1 KRCC1 C19orf25 MCAT HNRNPA1L3 AXL DNTTIP1 MYO3A PBXIP1 ASGR2 GOLT1A MSRB2 DEFB136 SLC10A6 TMC4 RYR1 MKI67 ARID2 HNF4G CR1L H2BC14 MYO18B QNG1 SPRED1 SCARF2 PCDHGA12 BCAR3 ZNF835 BST2 SDC2 DDIT4 ITK NLRP2B LBHD1 HSPE1-MOB4 ZNF322 MAP7D3 BACH1 HSF1 C5orf63 LGI1 BGLAP INPPL1 PRIM2 BMP1 NUP107 KIF5A NUPR1 RAMP1 BTN3A3 FAM153A ZFHX3 AGT RHOJ NLRP3 ELMO3 ZNF764 OR9A4 TAS2R30 ZFP2 KLC3 TAFA3 ADCYAP1R1 KIF4B MORN3 SHLD1 PTER POLR2J3 DBH IL17RC BHLHE41 FAM20C SDCBP2 PMF1-BGLAP TAP2 LRR1 ZNF430 SCGN CCDC183 GHDC CLEC12A DNAJC4 CHRNA5 ZNF516 GOLGA6L10 DMRTA1 USP18 ADGRV1 SLC6A16 EPHA2 FIBCD1 BRMS1 BCL2L2-PABPN1 CD40 PTCHD1 MROH6 HERC5 FANCI PCDHGB2 NOTCH2NLA C1orf94 ARHGEF39 HLA-A CBS ANKRD31 FAM194C VASH2 PRMT2

Column: pone.0313733.s003.xlsx-S3d_Table-Unnamed_1
Genes (615): KIF5A FMO4 FOLR3 SLC6A16 HERC5 PCK2 PAM16 H2BC14 TMEM120A HNRNPA1L3 WLS TPH1 GPR39 C8orf58 MX1 CUL4A IGFALS STXBP2 HELB SRGAP2 PSMB8 AATF DERL2 CNTFR C8orf33 ZCCHC10 CAMKMT MAP7D3 PTCHD1 SAP25 TMEM87B TNNC1 ENKD1 FLT3LG MAD1L1 DDX60L TAC3 ITGAE FAM194C GHDC ACP6 GPR75 BOLA2B GOSR1 ENHO PHEX NKX2-1 MARCHF7 TGIF1 PLPP5 PIDD1 PLEKHG4 FCMR TTC23 POC1A VASH2 IRAK1 MYO3A CENPP CMYA5 DCAKD CFP IDNK C4orf36 FGD4 SHLD1 RIPOR3 KDM7A WDR49 SAMD15 ZNF772 ELOVL3 SLC35G2 BST1 POLR2J3 MS4A4E ITPRID1 SPHK2 BRIP1 ZNF143 HAPSTR2 MIGA2 RAMP1 C1orf94 ZCCHC9 RP1 ZNF696 CXXC5 EYA2 GNA11 ARHGEF16 POLR2J CLEC12A SNRPA CR1L OR13C3 CPSF4 TMEM117 DVL3 SCARF2 ZNF282 NEK2 NLRP3 ZNF322 GLI3 CCDC126 ZNF526 TAP2 HNRNPA3 NUTM2B CMPK2 IFIT3 PSMD5 CNOT6L NAIF1 KIF7 CFAP97D2 LILRA5 BTN3A3 SCARA3 SYTL1 TMEM132C EPHB2 CKMT2 DMRTA1 GDF5 TMEM80 WDR55 LRRC46 LAMB4 ERI2 FCRLB TRAF6 PDE8B PIERCE1 TMEM191C ZNF414 BRMS1 PAPOLG TMT1B FBXL12 GRK1 KRCC1 HSPE1-MOB4 HDDC2 PMF1-BGLAP NOTUM SIGLEC16 SHCBP1 AKR7A2 C11orf52 RIMBP3C FOXD4L1 COMMD5 DSP GPT2 TCHH COXFA4L2 SH2D4A CACFD1 ADGRV1 FIBCD1 BTLA THAP8 MAP4K1 SASH1 EGFR TTI1 SLC13A5 SUN3 DCLRE1C ALDH3B1 WNT2 ETV7 SLC25A2 FAM20C FANCI CNPPD1 OR51B4 AFF1 BST2 SLC10A6 DBT ZNF530 USP18 GBP4 EPHA2 FKBP1C FSD1L PAX6 NOTCH2NLA PGM2 SIK1 RYR1 TMPRSS3 DDIT4 ANXA2R HNF4G DMC1 IL17RC HSF1 FOXJ1 TSNAXIP1 NUDT17 GAR1 HSD11B2 CBX8 FANCG MYO18B PARP10 PCARE DNALI1 DEFB136 SNX15 RGN XRCC1 SEMA3G ZGLP1 CNNM4 EXOC7 LGI1 RAD51AP1 CTAG2 SCT SMIM11 RPL9 TRIM7 PIH1D2 NPFFR1 CLU ZNF790 FBXO43 NBPF10 PCDHB8 QNG1 SSC4D POLR3H RHBDD3 U2AF1 GRK4 ZNF205 SKOR1 CLCNKA ARID2 CDC20 IQCK H2AC13 SPATA45 MROH6 ACACB SIGLEC14 EIF5AL1 TAS2R30 ZNF516 TMC4 IFIT2 TMEM184C BEND3 RAB3IP PANK3 ADCYAP1R1 NDST4 F11 BANK1 B9D2 KIF4B TPGS1 URGCP-MRPS24 DBH SUGCT YTHDF3 BGLAP SPRED1 HELLS OR9A4 C1orf50 TM4SF1 LRR1 UTS2B STX10 MBTPS1 PCDHGB2 CD79B MORN3 UNC93B1 MYLK3 SDC2 CCL27 SF3B2 ASGR1 PRIM2 LRRC9 AHR ZDHHC2 RC3H1 VAX2 KIF4A RETSAT ASCL2 RAB38 CCDC97 CRYZ PRR22 CYREN TFPI2 SERF1B SYTL4 ZNF787 GPR108 RAD9B BMP1 P2RY11 SPAG1 H3C13 ZNF470-DT DCLRE1B TMEM44 IQCJ-SCHIP1 PCDHB4 PARP14 CYP19A1 PCDHGA12 ZNF362 FAM184A PRSS27 ANKRD31 FXYD1 BFSP2 PRMT2 ZNF430 ARHGEF26 TMEM253 MUL1 ZNF726 TARDBP AKR7L OR13C4 GYG1 SKA3 GTF2IRD1 RNF25 MEIG1 GOLGA1 VSIG10 RHOJ MUC20 SHFL CD86 CGNL1 EVC2 EPSTI1 CLEC4A DACT1 NUSAP1 DBF4 CCT6B SRSF1 MTHFS C8G LBHD1 GOLT1A PSMG1 ACTL6A DOK7 RENBP IL7R MCAT ZNF764 RBM23 DNAJB13 TLE1 ACSM1 AR BCAR3 KLK10 HLA-A JMJD4 GXYLT1 BCL2L2-PABPN1 PKP3 ZNF706 S1PR4 CEP131 DCT AXL ARHGAP9 RASA4 MATN1 SIX1 SLC25A10 POP1 SULT2B1 CCND3 NUPR1 OR4F21 PDPK1 TMEM221 ZMYM4 ITK RESP18 FAM185A CPTP ZKSCAN5 CC2D2A TMEM231 B3GALT5 EXOSC3 BMP5 AKR1C1 AMD1 B4GALT3 ZNF444 SLC26A2 MTMR3 TNFRSF4 PPOX CCDC81 PEX2 SCGN TLE6 INPPL1 ZSCAN5B DENND4A SLC38A8 RBM44 LDLRAD2 ASL KHK ALKBH1 ATP6V1B1 KLHL41 MPO CYP2B6 CDADC1 PF4 NCOA2 GASK1B CIART INHBA ASGR2 LRRC8A CIMAP3 TXNRD2 CYP1A1 RHCE SDCBP2 SLC7A3 TAS2R9 CHRNA5 MKI67 FMO2 RWDD4 RASSF7 H3C11 ARHGEF39 ZFHX3 VAT1 EMX2 UNG DLEC1 MTTP IRF4 SALL2 METTL9 PEX10 MDM2 ZNF74 GSTZ1 MSRB2 ACSS3 SETD1B TMIE DHX38 IL20RB USP39 COMMD1 CHEK1 BHLHE41 SLC9C2 AGT PTER ATP6V0A2 NUP107 LRRC74B HOOK3 LAMP3 LCN9 BUB1B IFI35 SLC16A14 GABRR2 GRPR ZFP2 ACADS C19orf25 GPBAR1 SIGLEC1 ALDOC NTN3 HOXB2 RIBC2 GNRH1 ADPRHL1 UBE2L6 RAG1 SOX9 RSAD2 CBS SAA2 SMPD4 EXD1 ARHGAP42 G2E3 SIRT1 STAP2 RBCK1 OTOS CD40 SEPTIN12 C5orf63 SLC25A18 ETV4 PCDHB12 CHRNA10 DDX60 KCNMB3 ZFP41 GSX2 TPD52L1 DNAJC21 MUC1 PHYHD1 CEP41 POLR1G DNTTIP1 ADAMTS2 PBXIP1 GOLGA6L10 ACAA2 DNAJC25-GNG10 CDKL4 VPS72 KRTAP5-7 ECRG4 PIEZO1 KNTC1 NLRP2B KCNE1 ODAD2 CDC25A ELMO3 FETUB TM6SF2 AK1 PIGS PM20D1 ZNF835 COL25A1 DDC AURKC SGCD BTN3A1 CES5A GMPR PCDHB6 ARL5B CCDC183 ARHGEF4 NBPF26 RHCG NFKBIB ZNF556 DNAJC4 TAFA3 ACOT9 TMEM17 ABHD1 CGRRF1 KIFC1 GREB1 CLEC18A TMCO4 PMFBP1 ADGRA3 GCNT4 PLEKHA3 OTOL1 BACH1 FAM153A GAL TMIGD2 BOLA2 HAUS6 C5 CIB2 TRIM73 TMED1 ISM2 SLC26A7 SYNDIG1L MRPS28 ZNF777 ING2 EIF1AX ZNF500 VSIG1 ACY1 SAMD9 LOXL2 AGPAT2 STOX1 TMEM216 CCNB2 KLC3 ZNF687

Column: pone.0313733.s003.xlsx-S3e_Table-Unnamed_1
Genes (578): B9D2 CNTFR EYA2 DNTTIP1 CACFD1 UNC93B1 SPATA45 FBXO43 IFIT3 GPR108 GXYLT1 EVC2 TMIGD2 SRGAP2 OTOL1 STAP2 NUP107 CAMKMT BEND3 DDX60L SEMA3G CDKL4 FAM194C C19orf25 CR1L SIRT1 SLC6A16 CPSF4 CXXC5 SLC25A18 ZNF526 BST1 OR4F21 COMMD5 CTAG2 DCT RIMBP3C CES5A MYLK3 DLEC1 KIFC1 DCLRE1C TAF1D PCDHGB2 SCT TAS2R9 RBCK1 HSF1 SYTL1 CCDC126 NLRP3 IL17RC HAPSTR2 TRIM7 DDC NOTCH2NLA GYG1 BHLHE41 MUL1 TAC3 C8G FBXL12 LOXL2 PCDHB6 C5orf63 GSTZ1 FOXD4L1 GPR75 DEFB136 COL25A1 ENKD1 CYP19A1 CA12 TTI1 DBH CCT6B ITK RHBDD3 MAD1L1 SASH1 VPS72 DBF4 GNRH1 BOLA2B CDC20 AMD1 KIF4B RRN3 PANK3 ZNF282 METTL9 CIART PKP3 PF4 SPHK2 DCAKD SNRPA KCNE1 RP1 SLC26A7 TLE1 FOXJ1 PEX2 CIB2 GPT2 ZNF430 TARDBP PCDHB12 TNNC1 ZMYM4 AKR1C1 EIF1AX GAL RAD9B CD79B PCK2 SHCBP1 ODAD2 ETV4 TMPRSS3 IGFALS SLC7A3 RAB38 ZNF687 HDDC2 TFPI2 CD86 RHCG AKR7L PTER TPH1 ARPP19 PCDHB4 ACTL6A WDR49 AXL PEX10 ELOVL3 NBPF10 CCL27 ATP6V1B1 IQCK CNNM4 LILRA5 RIPOR3 TAP2 DEPDC1B B3GALT5 ZGLP1 WDR55 MAPK15 FGD4 DNAJB13 CCND3 FETUB AATF NBPF26 ECRG4 LBHD1 FANCG FCRLB QNG1 FIBCD1 ADPRHL1 TM4SF1 GSX2 ZNF772 LRRC8A TM6SF2 LRRC46 ARHGEF39 NTN3 DENND4A HELB EIF5AL1 RAD51AP1 PM20D1 AKR1E2 MROH6 ARL5B TTYH3 VASH2 ACOT9 PMFBP1 TRIP11 CYP1A1 EXD1 KDM7A LGI1 ZNF764 HNRNPA1L3 BTN3A3 GTF2IRD1 PAPOLG ZSCAN5B NUPR1 ZDHHC2 LAMP3 EPHA2 TGIF1 ZNF556 CLEC18A HAUS6 WNT2 TNFRSF4 WLS SALL2 ENHO G2E3 KLHL41 COMMD1 VSIG1 GOLGA6L10 AR GOLT1A LDLRAD2 EGFR KIF7 HELLS GCNT4 PRR22 DMC1 NUTM2B SUGCT ASL PSMG1 SAMD9 P2RY11 C11orf52 DDX60 PMF1-BGLAP GRK1 BRMS1 PAM16 DCLRE1B TMT1B CCNB2 MS4A4E TMEM231 TMEM216 PRSS27 CGRRF1 RHOJ MORN3 MTMR3 AFG1L POLR2J3 CDC50B SERF1B SDCBP2 MKI67 POLR1G MBTPS1 AURKC BUB1B MYO3A STXBP2 ZIC4 SLC10A6 IL20RB ZNF414 MSRB2 ACADS PLPP5 CENPP EMX2 KNTC1 NLRP2B ITGAE FXYD1 ADAMTS2 TPGS1 HSD11B2 LRRC9 DHX38 DNAJC4 PRMT2 SGCD S1PR4 TMCO4 VAX2 TMEM221 ATP6V0A2 CHRNA10 THAP8 LCN9 CFP SLC9C2 CDADC1 TLE6 DVL3 GREB1 LRR1 AGT ACY1 SLC35G2 ZNF696 RHCE PCDHGA12 MPO ITPRID1 ACAA2 TXNRD2 NDST4 HOOK3 DMRTA1 SLC26A2 ARHGEF4 UBE2L6 PIEZO1 DSP INHBA TRIM73 PGM2 FAM185A ANKRD31 GRPR MRPS28 MIGA2 ZNF790 TTC23 UTS2B SAMD15 ZNF205 SNX15 MDM2 HSPE1-MOB4 CRYZ MAP7D3 RASSF7 GDF5 SLC16A14 FOLR3 SSC4D BMP1 SHFL FAM20C OR13C3 SAA2 ALDOC SRSF1 SIGLEC14 C1orf94 ARHGEF16 TMEM17 ADGRA3 BST2 BCL2L2-PABPN1 PDPK1 PHEX TMC4 PSMB8 CARNMT1 CC2D2A KCNMB3 RIBC2 NEK2 OTOS ETV7 CBX8 MARCHF7 RPL9 TMED1 TPD52L1 KIF5A CLCNKA ZNF516 KIF4A NUSAP1 EXOG TAFA3 ING2 NPFFR1 FSD1L NFKBIB SAP25 BANK1 RSAD2 SLC38A8 SPRED1 INPPL1 IL7R IQCJ-SCHIP1 CLU GHDC ZNF530 BCAR3 MYO18B FMO2 MCAT ACACB CEP41 STX10 CKMT2 SPAG1 SIX1 FAM184A TMEM117 NAIF1 ADGRV1 SCGN DNAJC21 C5 RAMP1 MX1 OR13C4 STOX1 ZFHX3 IRF4 SLC25A2 RNF25 RWDD4 KRCC1 YTHDF3 PSMD5 ARID2 GPBAR1 CHRNA5 CHEK1 B4GALT3 RAG1 BFSP2 CYREN HERC5 IRAK1 ZCCHC9 MEIG1 TMEM132C KHK ASGR2 USP39 GOLGA1 GMDS DNAJC25-GNG10 CLEC4A IDNK RPS10-NUDT3 NUDT17 RYR1 ZNF787 SMPD4 CMYA5 PIH1D2 DOK7 HOXB2 C8orf58 GASK1B PIDD1 PBXIP1 PRIM2 ZNF470-DT HNRNPA3 PTCHD1 PHYHD1 RAB3IP HLA-A NOTUM CGNL1 TMIE CBS ZNF709 ASCL2 DNALI1 TMEM87B POP1 FLT3LG CFAP97D2 SKA3 ZFP2 URGCP-MRPS24 ARHGEF26 SIGLEC16 EPHB2 RGN GRK4 PCARE OR9A4 SKOR1 BACH1 PCDHB8 ACSS3 FCMR PIERCE1 CCDC183 KRTAP5-7 SCARA3 SULT2B1 ZKSCAN5 TMEM44 VSIG10 SDC2 GLI3 DBT CUL4A COXFA4L2 ARHGAP9 FANCI JMJD4 KLC3 ALDH3B1 ADCYAP1R1 BTLA TCHH AHR CLEC12A H3C11 DDIT4 SNAPC3 ERI2 PARP14 SCARF2 GNA11 FKBP1C ACP6 SMIM11 POC1A SF3B2 FAM153A TMEM184C POLR2J TRAF6 ZCCHC10 SIK1 POLR3H GMPR NCOA2 SHLD1 BGLAP BMP5 H2AC13 HNF4G DERL2 ZNF835 AFF1 RETSAT CNPPD1 PIGS KLK10 H2BC14 ZNF322 VAT1 DACT1 MUC20 MTHFS U2AF1 TMEM191C ANXA2R C8orf33 SOX9 EPSTI1 PARP10 CD40 USP18 ELMO3 OR51B4 SUN3 RNF17 PAX6 UNG FNIP2 ISM2 ZNF706 PLEKHA3 TAS2R30 MATN1 TMEM120A GABRR2 ZFP41 MTTP AKR7A2 CNOT6L H3C13 ZNF143 RESP18 BOLA2 GAR1 CDC25A PDE8B

Column: pone.0313733.s007.xlsx-Sheet1-Unnamed_1
Genes (472): WNK1 MS4A6A SERPINA1 ADRA2B CYP19A1 ESR1 MYLK MT-ND5 MT-ND4 PPP2R2B GATA2 APOD PEMT TAP2 SLC2A14 CCL2 IL10 RPS6 TAPBPL HCRTR2 PSMD14 CDK5 MTR FHL2 BCHE ECE1 KLC1 MME HLA-DRB1 SCIMP ARAP3 AHSG OTC NPC2 PRUNE2 DNMT3B YWHAQ LPL UBC VSNL1 UBE2D1 MT-ND4L RAC1 SRF TGFB1 ZNF628 HLA-F C4A IRS1 ATP7B CLOCK WWC1 BLMH A2M MPO LRPAP1 RELN GPHN MT-CO1 PLXNA4 CHRNE RPL15 AACS BDNF DAPK1 PAICS F13A1 CYP46A1 UBA52 SOAT1 LRP1 CELF2 NPHP1 CREBBP MAOA CARD8 IQCK PSENEN BACE1 PCED1B CETP CSRNP2 NGF CAMK2D MTHFR TLR9 ZCWPW1 SLC24A4 LIPC GNS AASDH ATP2A3 MS4A4A APBB1 SREBF1 APH1B BACE2 DRD4 ADAMTS4 TP63 NFIC UBQLN1 CD4 DNM2 RCAN1 GPX1 APOC2 COX15 CACNA1A NUBPL ATXN1 NCAPD2 DLST CAV1 NCSTN TAC1 PON2 SP1 NYAP1 RPS11 SLC19A1 CDK1 ADRB2 LHCGR KNDC1 HSPG2 SNCA FGF1 MTRR OGFRL1 IDE ACE SMARCA2 INPP5D TNIP1 SORCS1 HLA-C CHRNA4 AGRN PSMB2 ADAM12 CHRNB2 FTO MEIS2 DLD IL1B PCBP1 HLA-A EPHA1 ARSB NINJ2 DNMBP HLA-DQB1 YAP1 NDUFA1 MEF2A MAPK8IP1 GNB3 TP53 TLR4 TBX3 FCER1G ABCG1 MT-ND1 PPARG CDKN2A NCAM2 CR1 MAGI2 HTR6 MTHFD1L CBS SOX2 PLCG2 MT-ATP8 MALRD1 RPL12 SOD1 CAND1 S100B APP SERPINA3 MT-ND2 PPAT CCNT1 GSTO2 APH1A IL6R PON3 SETX CYP2D6 BIN1 HIPK3 JUN SDC2 REL SPI1 NLRP3 SIRT2 ABCA2 HHEX PNMT ATP2B4 RBFOX1 PSEN2 RAB2A PDYN ABCC2 GNA11 PLD3 CDK5R1 GBP2 UNC5C NGB STH CHRNA7 ATF2 SAMSN1 CD14 NXPH1 PTMA CD33 MRPL51 VEGFA ITPR2 E2F1 PARP1 SHC2 TEAD4 CDC42 EPHA4 LRP6 MT-ND3 HBG2 IREB2 MZF1 KAT8 PIK3R1 NOS3 CHRNA3 ZNF281 LY6E NTRK2 GRIN2B GSTM3 TRAF1 ADAMTS1 C9orf72 PTGS2 WWOX EXOC2 DBH HACD1 APBB2 FOXL1 DPYS ANK2 ABI3 PTK2B CDH11 TRAF2 HTR2A MT-CO3 ALOX5 C4B CARD9 SEMA4C KANSL2 AGER CTNNA3 CCDC6 FRMD4A NLRC3 MEF2C UCHL5 APBB3 GOLM1 GSTM1 LRP2 FERMT2 SLC2A9 TOMM40 HMGCR ARSJ GNB5 PON1 MID2 HSPA5 CD36 FDPS CTSD RUNX1 ZFHX3 CADPS2 FSHR TLR2 MT-CYB DDX39B CXCL8 MS4A4E SORCS3 POU2F1 MT-ATP6 LRRK2 PCDH11X ABCG2 NRXN3 CASS4 RIN3 GAB2 CNTNAP2 NTRK1 APOC1 CD44 CALHM1 PSEN1 TFAM OXT COL11A1 NTF3 DCN MED13 SORL1 HFE SH3PXD2A CLSTN2 ECHDC3 NR1H2 NEDD9 KCNJ6 ESR2 BCR SNX3 IL6 TNK1 PLA2G4A STAR GSK3B VCAM1 CD2AP NLRP1 YY1 PPARA PRNP MEFV IFT38 VDR CFH PICALM VLDLR MT-CO2 LIPA RWDD2A GAPDH FHL3 LZTS2 GRIN3A TH HPCAL1 OLR1 TRAK2 OGG1 NGFR ALDH2 UCHL1 SORCS2 IL33 USP6NL ACAN CNOT7 PCK1 CLU TTBK1 NOS1 APOA1 RPL36AL COX10 TF IGF1 ARC SST TRPC4AP DCHS2 SLC30A9 UBE2I IL12A GSTO1 SEL1L STX2 DPH6 COL25A1 TRIP4 NME8 XBP1 MT-ND6 SMAD3 ADRB3 NQO1 CH25H TTR PLAU CST3 ATF7 LRP8 MIB2 PIN1 RPH3AL COMT LDLR DYRK1A RAB11FIP4 PGBD1 SOS2 GRN CTSS EPC2 TREM2 MEOX2 PPP1R37 EFNA5 SNX1 SNTG1 ABCA1 ICAM1 IL18 TFCP2 HS3ST1 FOXC1 APOE USF2 FAS EIF4EBP1 TARDBP IL34 RXRA DDX18 EIF2AK2 GSTP1 ADAM10 PPP1R3B AR GREM2 HESX1 CELF1 FRMD6 DHCR24 RPS6KB2 HLA-DRB5 CCL3 MX1 MTUS2 HAVCR2 IL1RN NPC1 RAB7A DGKB FOS STAT1 LMNA MAPT HSD11B1 MCM3AP LRRTM3 HMOX1 ABCA7 KIF11 SGPL1 SIGMAR1 HLA-DRA CHRFAM7A ADRB1 TSC22D1
